Paper: PMC3996847
Gene lists read by software from the paper's tables and supplementary files (Rummagene). Names were converted to human gene symbols, whatever the organism studied; row order is not kept.

Column: v1.xml-Table_2-Gene_Symbol
Genes (30): CCL11, CCL17, CCL25, CCL4, CCL5, CCR9, CSF1R, CSF2RA, CXCL1, CXCL10, CXCL11, CXCL12, CXCL2, CXCL3, CXCL5, CXCL6, CXCL9, CXCR3, IL6, IL6R, JAK2, S100A12, S100A8, S100A9, SOCS2, SOCS3, STAT1, STAT3, STAT5A, STAT5B
